Source: Rummagene, which extracts columns of genes from supplementary tables. Genes are given as human symbols even where the study used another organism, and not in the table's order.

Genes (22): ACTB, CCL2, CTHRC1, CXCL11, CXCL8, FFAR2, FFAR3, FOXK1, HDAC3, ICAM1, IFIT2, IL6, IRAK2, IRF7, MMP1, MMP13, MYD88, PDGFRB, PTPN2, STAT1, TLR3, XAF1
Column: 41413_2024_336_MOESM1_ESM.docx-0-Table_S1_Primer_sequences_for_real-time_PCR

Paper: PMC11116389
